Paper: PMC8157432
Gene lists read by software from the paper's tables and supplementary files (Rummagene). Names were converted to human gene symbols, whatever the organism studied; row order is not kept.

Column: 12920_2021_987_MOESM1_ESM.docx-3-Genetic_variant_Information; 12920_2021_987_MOESM1_ESM.docx-4-Gene
Caption: In the exome analysis using Next Generation Sequencing (NGS), we found variants in ABCA**1**  Additional file 1. Genetic evaluation by using Next Generation Sequencing and bioinformatic tools, including FastQC, Burrows-Wheeler Aligner, GATK, SnpEff, wANNOVAR, and Varsome
Genes (10): COL18A1, ETFBKMT, HELZ2, MYO1C, OGT, PUS7L, RIC8A, RIPK3, TAS2R14, USP17L10

Column: 12920_2021_987_MOESM1_ESM.docx-6-Gene
Genes (6): BCR, DSG4, HRNR, HS6ST1, TTN, VCX3A

Column: 12920_2021_987_MOESM1_ESM.docx-8-Gene
Genes (15): ATN1, CARD14, CCPG1, CHIT1, COL7A1, DYSF, FANCM, FLRT3, FUT8, GP1BB, HRNR, KRT6B, PCSK1, SLC22A5, TGM3
